Gene lists read by software from the paper's tables and supplementary files (Rummagene). Names were converted to human gene symbols, whatever the organism studied; row order is not kept.

Genes (49): USP50 ELAVL4 SLC38A9 MGME1 ACKR4 TLN1 FBRS ZNF689 DMPK USP8 TTC7A DIS3L2 CASP8AP2 FAAH DLL1 EHBP1 ADAMTS6 LRRC40 UBA6 DRAM2 PRR14 FETUB GJA10 SIT1 KNG1 ACAD11 CWC27 ADGRL2 SATB2 IGFBP7 PCDH9 STAP1 LDLRAD4 CA9 DMWD ARHGEF39 UBR5 HRG PDCD10 SIX5 DHX15 NSUN4 PSPC1 BACH2 LRRC7 TRPM7 OVOL2 CCDC107 TPM2
Column: ab-23-0304-Supplementary-Table-S5.pdf-0-Gene

Genes (49): DHX15 PATJ YWHAQ JADE2 LIN52 MON1A ULK2 CXCR5 GRAMD1C ADCY7 EFS SERTM1 PNKD SLC12A8 ZDHHC23 BCL9L ZNF398 AAMP KHDRBS2 RC3H2 PDCL PHACTR3 MST1R RAD52 CA9 SLC22A17 PABPN1 WTIP TRAIP SEPTIN7 GPBAR1 CNOT9 TLN1 BRD7 CCDC191 IL25 ARPC2 SOX6 AKAP10 G2E3 PCMTD1 PCBP3 SCFD1 EPS15 EVI5 CAMKV TPM2 USP37 SYCP2
Column: ab-23-0304-Supplementary-Table-S5.pdf-1-PTPN4

Genes (47): MSMP SLC71A2 SYNJ1 EIF2B3 SOX5 ADAMTS20 MTMR10 BAZ2A ZAR1L ARAP3 NADK ARID1B CCDC91 ATP5F1B SLC35E2B TRABD PANX2 HACD3 LIF XRN1 GBA2 RGP1 TCF3 SELENOO MOV10L1 GNB1 KYNU DPP8 HTR3C CREB3 KCNQ1 PTPN4 HCFC2 CYP7B1 DIS3L2 ETV4 DBX2 KHDRBS2 BRCA2 EEF1AKMT2 TLN1 PARD3 PTGES3 SHOC2 FAN1 FAM53B UQCR11
Column: ab-23-0304-Supplementary-Table-S5.pdf-2-FBN1

Genes (49): TTC39A WDR97 NYAP1 RAPH1 CYC1 PTPN12 SCAF11 DNAJC18 SPACDR ECSCR CSF1 RERE DZANK1 SATB2 ATF1 ERC2 VPS13B TP53I13 CAMKMT KIF27 SPIDR CNPPD1 ATG10 TSSK4 PPP2CA CNOT6 CALM2 ARID1A ITPKB NHEJ1 ARID2 CELF1 RETREG2 GIT1 ABHD15 GPR3 SHARPIN TVP23B RXFP2 HGH1 TSC22D4 MAF1 MLLT10 SMUG1 MROH1 WASF2 SLC23A3 SUDS3 SPATA24
Column: ab-23-0304-Supplementary-Table-S5.pdf-3-RNF11

Genes (43): PRSS53 MEF2A ERC2 SUGCT MNS1 REV3L DOCK3 PHIP GPBP1L1 NSD3 KAT8 CRADD PDE8A ARMH3 MPLKIP SEPHS1 VKORC1 LRP1 RORA RCOR3 CCDC91 ECM1 NEB TIPE3 TMEM117 NASP ARID2 BCKDK SCAF11 IGF1R RIF1 ZNF668 TARS2 ADAMTSL4 HADHB CCDC17 TAOK1 ADGRF3 JARID2 FRY ZNF646 HS3ST2 NXPH4
Column: ab-23-0304-Supplementary-Table-S5.pdf-4-ANKRD13B

Genes (47): EIF4E3 MGA MMP14 TNS1 ZBTB26 PDSS2 SLC7A7 PTPN4 NRL HIF1A CDHR4 SPAST ATF7 ZBTB6 NR3C1 SLC52A3 MRPL52 INKA1 RABGAP1 PUM1 DACH1 AMHR2 RPRD2 EEIG1 PIP5KL1 DYNC1I2 CPNE6 SP1 ST6GALNAC4 PAPOLG PCK2 IP6K1 TRAIP FAM168A MAPKBP1 CARMIL3 MEMO1 NCOA1 DPY30 LRP10 UBA7 WASF2 PSME1 NSD3 SARNP DCAF11 ST6GALNAC6
Column: ab-23-0304-Supplementary-Table-S5.pdf-5-ARGLU1

Genes (50): FMO5 ADRB2 FAM168A SERINC1 CRK STARD10 HSF2 IPO4 SMG7 NRROS ACAP2 RMP64 FAM219B SENP5 TULP4 SEMA3D MPI RNF31 USP32 YWHAE ZEB1 TRIM13 COX5A CASZ1 YTHDC1 SCAMP2 PUS10 ARHGAP19 PSME2 IMMP2L REC8 PRKAB2 NRG2 SPRYD7 SP4 SETD5 TSSK4 NMNAT2 IFNG ARAP1 SSBP3 BARHL2 ZNHIT6 CHMP4A B4GALT1 PAK2 IRF9 PSME1 REL TM9SF1
Column: ab-23-0304-Supplementary-Table-S5.pdf-6-DPM2

Genes (47): ZPBP2 PSD2 ING3 SOX6 NBEA FAM131B TNRC6B CLCN1 PRLR TSPAN31 TSFM METTL1 PTPN9 MARCHF9 CDK4 MED13L AKT1S1 COPG2 HHIP NRG2 AGAP2 DNM3 SIN3A PNKP PTOV1 SHOC2 MED25 MYO9A KLHDC10 GTPBP8 HMGXB4 CPED1 DENND1A CFAP418 CRY1 DPYD AVIL IKZF3 CUL5 PPP6R3 CARF CSMD3 EEF1AKMT3 RMP64 CYP27B1 LARP4B FMN1
Column: ab-23-0304-Supplementary-Table-S5.pdf-7-GTPBP8

Genes (49): FKBP5 PAH MTMR3 TIMM44 BAZ2B DPH1 PPIH TMEM117 SNX25 RTN4RL1 LARP1 COPZ2 ZNF592 RRBP1 MAP3K5 CCDC30 SENP6 HCFC2 PUM1 VPS16 DUS1L RFNG LAMA4 YBX1 GATAD2A LRP2BP PTPRA NFYB NFE2L1 SLIT2 MAB21L1 SMG6 SERPINI1 RPAP3 FYN MAU2 ELAVL1 SNAPC2 KCNA2 CBX1 PDCD10 GPS1 ABTB3 TRAF3IP2 HIC1 SUCLG2 PDE7B ZMYM4 NBEA
Column: ab-23-0304-Supplementary-Table-S5.pdf-8-DNMT3A

Genes (45): KATNAL1 PIP4K2C SERINC1 CXXC4 CALN1 DTX3 CARF ADAMTS10 USP1 ADAM17 PHIP PPIL6 DYNLT2B ADAMTS12 FCHSD2 LCOR TGFB1I1 ITGAD PAX2 SUFU DIS3L2 ST6GAL1 HSF2 ARHGEF25 EHBP1 DAB2IP SESN1 SLC68A1 ARL5A YWHAQ KBTBD8 CD164 EPS15 SUCO COX6A2 CNOT1 MYO1F SLC5A2 DOCK7 ARMC5 PCYT1A ACTR1A RUSF1 PTPN4 B4GALNT1
Column: ab-23-0304-Supplementary-Table-S5.pdf-9-OVCA2

Genes (48): EIF4G3 KCNH3 FRA10AC1 LMBR1L CHUK MCAM EML4 JUNB PRDX2 DNAAF9 HAUS2 DHH GTSF1 MNAT1 POM121L2 PARP14 EPC2 CWF19L1 ATP11B SLC4A8 MYLK MAP4K5 CD84 CBL STT3B MCRS1 CFAP20DC ABTB3 CYP7B1 POU2F3 GET4 GET3 TUBA1B RNASEH2A ADAP1 UBAP2 BLOC1S2 DOCK4 HSPBAP1 LRRC57 LMBR1 BEST2 SUN1 HOOK2 SNAP23 FKBP5 GOLM1 NAA35
Column: ab-23-0304-Supplementary-Table-S5.pdf-10-NBEAL1

Genes (40): WWC2 TCERG1 PPM1G PDE8A MPV17 CDKN2B ARID5B TNFRSF6B ZNF513 SETD5 UBN2 MEIS1 PCDHGC3 TMEM116 SNX17 RAD51 KDM4A PTPRA ARFRP1 WDTC1 OSBPL11 TANC1 RMDN3 ERP29 RTEL1 WDSUB1 SMG6 GCHFR GTF3C2 STMN3 LRCH3 EIF2B4 NAA25 CDKN2A DNAJC17 SKAP2 PCBP1 ST3GAL3 NUFIP2 PCDHGC4
Column: ab-23-0304-Supplementary-Table-S5.pdf-11-PIK3C2A

Genes (49): DPP10 FKBP5 FAM168A IKBIP LRRC41 MYO9B MAP7 SLC25A3 PDE8A PRR5L RBM27 ERC2 GNB2 UQCRH RERE SRPK2 GPHN ASXL2 UBR5 USHBP1 RAD54L SLC71A2 GIGYF1 USE1 LETM1 FAF1 MAPK1IP1L MOSPD3 CPXM2 WDHD1 PRKAA2 BTG1 TFR2 NR2F6 SPRYD4 BANF2 ACTL6B FGFR3 PTPRB ARID1A RBMS2 ZSWIM5 MED13L SOCS4 FAM120B COMMD9 ATF7IP OCEL1 KMT2E
Column: ab-23-0304-Supplementary-Table-S5.pdf-12-FAM117B

Genes (49): ACAA1 OXSR1 MYD88 FAT2 MPP7 TANGO6 TRIR CIB1 TTC28 SOX6 MOV10L1 SLC5A8 SLC66A3 MUCL1 TLCD4 ELAVL1 LNP1 TMEM129 GET3 TACC3 SEMA4B TUFM WASF2 DNAH3 ATR USP32 HOOK2 SH2B1 CUX1 PSPC1 PTPRA NAA30 DCUN1D3 ATXN2L ROCK2 ATP2A1 GDPGP1 BEST2 GPR156 TOMM70 CDH1 XRN1 LIPG AP1S3 ADGRL2 SLBP LYRM1 RABEP2 TNPO2
Column: ab-23-0304-Supplementary-Table-S5.pdf-13-C8H9orf85

Genes (47): MTF2 CCDC88A TWF2 DVL3 PRUNE1 BNIPL SHCBP1L RDH16 NDN SEPTIN7 NR6A1 WDR82 EIF2B5 SRD5A2 AP2M1 SIMC1 MEIS1 STK32A LRRC8D ZMYM4 PDE2A ADAD1 CDC42SE1 STAT4 PKN3 MLLT11 CNNM2 SET CYP27A1 CNTFR STRBP TTLL4 ZER1 DHX9 PPM1M SDR9C7 ONECUT1 DSE ZDHHC12 PPP3R1 ARAP1 SLF1 NEB PDXDC1 NTAN1 NT5C2 MINDY1
Column: ab-23-0304-Supplementary-Table-S5.pdf-14-MBTD1

Genes (47): RALGAPA1 TSGA13 SUMO1 RUNX2 GKAP1 JADE2 NAV3 CLSPN NAE1 REM2 RBM23 ZNF655 PTPN11 RALGPS2 STAT1 MYLK BARHL2 MMP14 ZNF789 SEC11A TERB1 ZBED8L PHOX2B PDE7B COPG2 SOX6 USP2 DYNC1LI2 GLDC BCL11A ULK2 PTCH1 EXT2 SEMA3F ZNF592 BACH2 GNAT1 MOB4 KIAA2012 SCAF11 INTS6 WDSUB1 LRP10 CUX1 SERPINE3 MARK3 MFRP
Column: ab-23-0304-Supplementary-Table-S5.pdf-15-RRN3

Genes (48): NCOA2 NRG2 PLAGL1 RSRC2 TASOR2 SIPA1 KLHDC10 PHF21A NDUFS7 NIPBL IL6ST MLLT10 ARMH3 UACA RPS15 DAZAP1 FGF9 GDI2 NSD2 RFX7 PPP2R5A ALOX12B PWWP3A ALOXE3 PCNX3 KCNK7 SNAP23 MAP3K11 KCNIP2 RFX4 EPS15 KNTC1 ELMO2 ARL5B OGA RPRD2 LRRC57 PPP1CC TUSC3 ALOX15B ZKSCAN2 BAZ1B FTO IRX4 SLC35H1 ODF2L GAMT ADGRG7
Column: ab-23-0304-Supplementary-Table-S5.pdf-16-KIAA2012

Genes (36): EMSY PLPP1 EXOSC10 MPRIP CPA5 TGFBI FXYD4 RPL4 COPS2 ENAH NSMCE2 IGF2BP3 RRBP1 DSTN EXOC6 TRA2A SNAPC5 MTOR CABCOCO1 ZWILCH ERMARD CHAF1A DYNLT2 PGAP1 IFNGR1 DGKG VMP1 GVQW3 PHF10 MAP2K1 SH3GL1 GALK2 LHX4 PRDM1 PPARGC1B CPA4
Column: ab-23-0304-Supplementary-Table-S5.pdf-17-VPS54

Genes (50): CERS5 ARMC5 RUSF1 PHC2 SIL1 NKD1 ARHGAP12 HOXD3 PLIN4 ZZZ3 UHRF2 UBXN6 DDHD2 NSF CALCB CD53 LIMA1 TIMP3 SLC5A2 NSD3 VPS13B PRPF40A MIER1 FMNL2 CLASP2 LTBP1 ARRB2 FSTL3 AHSP SUB1 ATG10 PALM FGF22 RNF126 PKP2 IMMP2L ARHGAP15 UBE2QL1 PELP1 PRSS57 HPD ZMYND11 TGFB1I1 PSMD9 ATF7IP JARID2 PLPP5 HOXD1 NFIX HDGFL2
Column: ab-23-0304-Supplementary-Table-S5.pdf-18-DIS3L2

Genes (46): FAAH NRSN2 PPP3R1 BRCA1 MRAP2 CRIM1 PNO1 EXOC2 OSTM1 UTP23 DGAT1 ARIH1 SCX SPOUT1 NEK7 TAT LUZP2 RDH5 KYAT1 EIF3H ZFAND6 CARF CD63 PDE7B BOP1 DNAAF10 ENDOG MLLT10 NKAIN3 DNAJC1 ITGA7 HSF1 CDK13 AHI1 HERC1 SOX12 ZCCHC3 TMCC1 TMT1B ADAMTS6 SCRT1 HHIP MARVELD3 BTBD10 TBC1D13 BLOC1S1
Column: ab-23-0304-Supplementary-Table-S5.pdf-19-GALNT10

Genes (50): CLEC10A IQCC RBM6 DNAAF9 ORC2 SLC16A11 RPS21 MST1R VPS13B CHRD RBBP8NL TMEM234 L3MBTL1 RAI1 ERC2 IL1RAP TOM1L2 DCDC2B ABCD3 SREBF1 CLCN2 SMIM32 RNASEK SAFB2 PDCD1LG2 DR1 CCDC28B ITSN2 LAMA5 EIF3I BCL6B AFG1L CABLES2 GBE1 SP3 THPO MED1 MON1A CDK12 POLR2H ZNF592 PTPRS ALOX12 SMAD5 SRSF6 EBF1 SLC16A13 RSRC1 HYCC2 FAM131A
Column: ab-23-0304-Supplementary-Table-S5.pdf-20-WDR12

Genes (47): ZSCAN25 AFF4 PHYH SYNGR4 UBR5 FAM168A ADAMTSL1 SNX3 BTBD7 GTSF1 PKD2L2 GRIN2D MATR3 ATP5F1D AFG1L MIDN FAM174C KDELR1 CCAR1 LDLRAD4 TLE3 ZCCHC10 FAM162B CIRBP ZNF655 PPARD SMCO1 TMEM167B KPNA5 ITGA5 RNF168 MYOT RAI1 CFAP276 UBE2E1 SLC38A9 ZNF148 GRWD1 SEPHS1 DAB2IP FAF1 GRIK2 TUBA1B EFNA2 TMEM225B CBARP PLCE1
Column: ab-23-0304-Supplementary-Table-S5.pdf-21-LMBR1L

Genes (47): SMIM14 RIC1 LRIF1 GNAO1 ADGRL2 ERMP1 KCNAB1 AFG3L2 PRIM2 ROCK1 EBF1 SCMH1 BICDL1 PDE4B SLC12A5 VPS54 RXFP2 RAP2B CACNB2 CSNK2A1 CERS5 PHF20L1 MTREX SHC4 DENND1A NCOA3 ITSN1 PCF11 ABI2 GJB6 CRYZL1 LIMA1 PTPN12 ALDH1A2 PDE7B JUN GNB1 TUBB6 MMP9 NCOA5 FGFR3 G2E3 CUL3 LNX2 CIDEA KYNU ADAD1
Column: ab-23-0304-Supplementary-Table-S5.pdf-22-TGFBR3

Genes (47): MATR3 ASCL1 CCNL2 DOLPP1 AHDC1 VCP SPEF1 MTERF2 SP4 KIF27 MED26 PAIP2 DNAH11 SLC23A1 TMEM263 MXRA8 HSPA12B PAH FAM117A POLR2B ATOSB TRA2B CRY1 BICDL1 MRPL20 AGMAT PIGO ZFHX3 KAT7 DNAJC16 AURKAIP1 STOML2 WWP2 CRAT KATNA1 CD19 ANKRD65 UNC13B HAO1 FANCG ATP2A1 RABEP2 DISP3 ROBO3 LATS1 ATP13A3 ADAMTS20
Column: ab-23-0304-Supplementary-Table-S5.pdf-23-PTPA

Genes (50): HSD11B1L BRD4 SHOX2 TCF15 PRPSAP2 AKAP8L TARS2 TFAP4 GATM AKAP8 MAPKAPK3 CKAP5 FAF1 DBN1 AFG2B TMEM117 FNDC11 MED6 RPRD2 MICOS13 DOK3 DYNC1I2 HAS3 SRMS FAM193B GMCL1 STMN3 RTEL1 MAFG PYCR1 RSRC1 ADAMTSL3 NOTUM HEMK1 DIS3L2 KHDRBS1 CATSPERD BAZ2B MYADML2 TANGO6 RANBP17 RPL36 LONP1 SAFB TMEM39B CYP4F2 DDX41 ADAM21 CISH GLIS2
Column: ab-23-0304-Supplementary-Table-S5.pdf-24-GMEB2

Genes (49): SLC35G6 PROX2 CHRNB1 USP45 KCNH3 PDE7B PNISR POLR2A TNK2 SMG7 FGFR3 PHLPP2 MEF2C PPARD SLC35G2 ZBTB4 RC3H2 ARIH1 SPATS2 CSNK1D USP15 ZMYM5 MARVELD3 CCDC150 SLC30A3 DLST NCK1 CCDC57 TAT GNAI3 CAD HYKK LETM1 PSPC1 SLC16A3 ERC2 DHTKD1 IREB2 DNM3 WNK1 SLC3A2 CHRM1 GTF3C3 KHDRBS2 GLS SEC61A2 ATRAID SLC5A6 GPR61
Column: ab-23-0304-Supplementary-Table-S5.pdf-25-ANXA4

Genes (47): CFAP210 FNIP1 GBP6 RAPGEF6 BAZ1A ARNT SPRY4 MED13 SPEF1 FAM120B DHTKD1 CTNNA1 POPDC1 HES4 WAC SERTM1 NUDT5 SEC61A2 AP5S1 MAVS PDE5A PPIG DENND4B GRM7 TEX9 ZNF326 AGFG1 LARP4 AGRN VPS54 KAT6B FIGN GPR146 DCAF10 CHD9 VPS13D MORN3 MNS1 ISG15 TMEM120B LIN28B OR4P4 RPRD2 LRRTM2 CENPB ZFHX3 PRPF3
Column: ab-23-0304-Supplementary-Table-S5.pdf-26-CDC25B

Genes (49): DIP2B CD63 SERINC2 JAK1 DCUN1D3 COL23A1 CTNNA1 PCYT1A DIS3L2 NOL4L GDF11 PHYKPL CYP2W1 ROCK2 STAM LRIG3 MNS1 ABHD17C BLOC1S1 ITGA7 ADAM32 ADAP1 FABP3 ZCCHC17 OS9 ATF1 MKLN1 HAO1 MTREX UBE2K RDH5 TC2N SLC51A HECTD1 HNRNPAB PDZRN4 KAT6B ABI1 GFRA3 ZRANB1 ZIC4 ADAD1 CSMD3 PLOD2 COX19 ZIC1 FGF7 TAB2 NTMT2
Column: ab-23-0304-Supplementary-Table-S5.pdf-27-CNTLN

Genes (49): CYB561D1 HOMEZ RAB35 PITX1 ATXN7L2 RFX6 TBCCD1 ACVR1C DGKG LINS1 TMEM230 ARHGAP12 FBXW4 MAD2L2 PPP1R3E SCIMP SPATA1 DPCD DCUN1D4 PTPN4 SUV39H2 LETM1 MED13L DRAXIN PRTG RNF212B TANK SOCS5 OTUD7B MYO9A GCN1 LARP1B FNIP1 GPR156 DNAJB11 DAAM1 ZFP3 BCL2L2 RORC POLL CATSPER3 PRKD3 ASB7 TDRKH DCLRE1C SYPL2 ITSN2 CDS2 LINGO4
Column: ab-23-0304-Supplementary-Table-S5.pdf-28-KDM4C

Genes (49): COL27A1 PLOD2 ATP12A TANGO2 KAT6B TXNRD2 ARVCF SRSF11 SLC71A2 TMCC1 FNBP1L PRPF40B UBE2R2 ANKRD13C WNK1 NOL6 STAM USP32 RBM47 AQP3 MRPL53 PLPP5 UBE2QL1 ZIC4 SNX14 TMEM117 WBP1 CCDC142 FNIP1 WAC ZIC1 HACD1 COMT CNOT2 FMNL3 IP6K2 ADGRL2 CPQ LRRC58 PRKAR2A INO80B CDH1 ZC2HC1B CDH3 MRAP2 LTV1 MED13L MOGS DDHD2
Column: ab-23-0304-Supplementary-Table-S5.pdf-29-PCNA

Genes (48): IGF1 ZFHX2 FSIP1 CUBN NOL4 ABI2 ANAPC7 PLAG1 CFAP141 ECM1 NCOA1 DLL1 FAM120B TARS2 THTPA ZFHX3 CLSTN1 USP15 LBX2 DDO SPATS2 UBR2 CNTN4 BCL6 SIL1 TPM3 GABRD OXSR1 ARPC3 ADAP1 XRN1 SLC22A16 BBX AFG1L MEF2A RPRD2 INO80 UBAP2L ADGRL3 GPN3 NNT AHI1 SUN1 SPRY4 PAQR9 EBF1 HAO1 GET4
Column: ab-23-0304-Supplementary-Table-S5.pdf-30-PCGF1

Genes (45): PALM INTS2 KHDRBS1 ATP12A SPP1 DMXL2 ATRN ARHGAP15 RSRC1 AHNAK EEF1G ADAMTS6 DONSON GNB2 FSTL3 KIF18A POLR3B PPP6R3 PIP4K2A FCHSD2 TMOD2 ACTL6B PKD2 SYNCRIP KMT2A POP7 EPO GIGYF1 CDKN2B PRSS57 ASMT GTF2E1 ITSN1 PTPRA MED13 KCNAB1 ARID5B ATG10 PPP1CC TAT CRYZL1 ELF1 CUX1 NOTCH2 RABL3
Column: ab-23-0304-Supplementary-Table-S5.pdf-31-EYA1

Genes (46): ATP8B2 MOV10L1 PANX2 PSD2 HSD17B6 CYP2W1 NEDD4 SENP3 ATP6V1A NRG2 SPEG LARP4B GPR146 MINDY2 SMG6 DCAF10 UBN2 UBP1 TNFSF12 ADAMTS6 CD68 FBXL2 DES MKNK1 HIC1 TOM1L2 TCP1 FGR MPDU1 TFRC SOX15 NAA50 ABHD17B TNK2 ACAT2 TNFSF13 BBIP1 FXR2 EIF4A1 CENPK SYDE2 PCMTD1 PDCD4 SREBF1 WTAP SLF2
Column: ab-23-0304-Supplementary-Table-S5.pdf-32-CDKN2A

Genes (48): MAP4K5 ST7L GPATCH8 POLR2G SH3TC2 NXF1 ZMYND11 KIF14 GLS MASP1 HMGA2 STAT1 ZNF395 PHC2 URAD STX5 MEAF6 SPRY4 CLCC1 ATP8B4 NHEJ1 IHH SLC9B1 MSX2 P2RX7 DCUN1D4 SYCP2 CDX2 PDX1 NSD2 EPS15 SBF2 RIC1 TAF6L TCF25 SNIP1 FAM219A GABPB1 SPIRE2 CISD2 WDR47 LMX1B XRCC4 CWH43 FBXO16 CDK12 CAPZA1 PUM1
Column: ab-23-0304-Supplementary-Table-S5.pdf-33-AQP10

Genes (47): DOCK4 CCDC90B FZD7 RFC4 PKD1L2 RFX4 ATP11B IRAK4 CORIN ANKRD42 TMED4 DMRTB1 ZNF292 DPYD WWP2 TCHH GATAD2B SFT2D3 NFXL1 HVCN1 SLC17A2 OGDH EIF4A2 PPTC7 TCHHL1 ABHD17A MACO1 SRFBP1 EBF1 REXO1 SLC4A4 LPP SLC17A3 MGA TMEM223 WDR33 DDX56 KLF16 NPTN ADIPOQ PHTF2 MTFR2 TWF1 ZNF277 TSC22D2 UBTD2 TCTN1
Column: ab-23-0304-Supplementary-Table-S5.pdf-34-TMEM179B

Genes (49): DNM3 PAH SECISBP2L SBF1 GMPR2 TOB2 RBBP9 NISCH TSSK4 IPO4 NEDD8 UBE3A PHF5A TM9SF1 DCUN1D3 FAM120B TINF2 SEC23B SLC4A4 CHMP4A NECTIN3 NADK PHF7 ADM2 TNNC1 NFIC ORAI1 ELK3 SRPK2 MIOX CLCN6 ACO2 MDP1 CDK11B DLL1 SMIM26 CDK17 NPPA MORN3 ADGRL2 DYM SLC35E2B PPP6R2 SMIM24 NPPB FZD7 ASCL1 SEMA3G TMEM161B
Column: ab-23-0304-Supplementary-Table-S5.pdf-35-SNX14

Genes (46): TBP BRME1 BAZ2B SLC22A3 DIS3L2 MCTP1 PNISR FGF9 KDM4C PSMB1 NANOS3 MYOC DNAH9 CDC123 TANGO2 ZMIZ2 ATG5 OGDH SUFU USP45 GTF2H5 PRRC2C HAO1 CDC27 ACAP2 RANBP1 ZBTB25 NUP58 ZSWIM4 DGCR8 PHF21A NUDT5 LTBP1 TRMT2A PAN3 USP32 UBN2 POU4F3 ZBTB1 PAPOLG SEC11A ZFHX4 TRIM8 GSC SLF1 ARHGAP19
Column: ab-23-0304-Supplementary-Table-S5.pdf-36-DOHH

Genes (44): MTMR2 SAMHD1 GNAS TANGO6 TYRO3 TULP4 TMEM116 ATF7IP RORA WWC2 RBL1 ARHGAP12 EHD2 NPEPPS ROPN1L RC3H2 NRG2 PALM ZMYND11 ZBTB6 BBX GIGYF2 MNS1 SRSF11 SPOP BAZ2A NOP53 AK3 FBXW11 NBEAL1 MARCHF6 RBMS2 ZBTB26 RABGAP1 SPATA6L CDKN2AIP CYP11B1 NXPH3 CDC37L1 BICRA RPAP1 ITPKA FOXO3 MISP
Column: ab-23-0304-Supplementary-Table-S5.pdf-37-TTC28

Genes (47): H4C14 GTF2E1 GPR85 CHTF8 SLC52A3 TMPO NDFIP1 ZNF646 SRPK2 MSANTD4 MEF2A ZNF668 ACADM SPOPL HTR3C FKBP5 H2BC18 DLEU7 MBD5 LRRC32 DAGLA RABGGTB STX4 H3C13 FCRL1 GTF3C3 VMP1 CFAP20DC TANGO6 MSH4 CES1 HAS3 DBN1 CCDC150 H2AC18 USP32 FAM110A UTP4 MYRF RABL3 PRSS53 CENPF SLC6A2 LMO3 SUDS3 IGF2R PRR7
Column: ab-23-0304-Supplementary-Table-S5.pdf-38-FNDC3A

Genes (51): SSU72 CNOT2 KCNMB4 TMEM240 RIF1 KCNRG GSK3B NEXN ATAD3A FOXP2 PFN1 PRKACB PCF11 RNF167 DNAJB4 ACAA1 RARG SPAG7 TMEM278 RTN1 TRIM13 NEB REXO5 SLC25A11 UCHL5 VWA1 PON2 DDO CAMTA2 ENO3 EIF2B3 ITGB8 GP1BA ERI2 UNC13B EML4 RBM6 ANKRD13D RABL2B GPATCH8 GRK2 PON3 ANKRD42 KDM4C FUBP1 STAG1 MGA SSH3 DLEC1 GOLGA7 CRIM1
Column: ab-23-0304-Supplementary-Table-S5.pdf-39-ERBB4

Genes (46): LNPK PSMD14 SMPD3 DNAJC14 UBE2R2 ZNF740 PAN2 CUX1 FGF10 FGF7 TBR1 LRRC41 PRMT7 SP8 FBN1 CSAD SIL1 RUSC2 DACH1 MMP19 FBXO11 RAD54L CCDC88A GSK3B HECTD1 CNPY2 PDCD1LG2 ANKRD52 PRTG CS SKAP1 DYM TSLIG3B ASXL2 DOCK3 ORMDL2 CDK5R2 FNIP1 COQ10A CD274 SUN1 SARNP TMOD2 DNAAF5 NUDT3 GLI3
Column: ab-23-0304-Supplementary-Table-S5.pdf-40-ITGB7

Genes (47): UCP3 TTC28 UBA2 PPIH FAM216A PCMTD1 RIC1 WTIP ATXN7L3 ZFAND6 KANK4 CALN1 TRAF3IP2 RARG RAB37 VPS29 SPPL3 UBTF FNIP1 IGFBP5 EFCAB7 C2CD3 RABGAP1 CCDC30 ARPC3 SLC38A12 STRBP GPN3 LAMB2 TMUB2 ATF7IP SLC61A1 CYLD NHERF1 RAB22A SRPK2 PTPN4 ARIH1 XRN1 MTMR3 SERTAD2 HMG20A MPHOSPH8 ARID1B PFDN5 NAT9 ESPL1
Column: ab-23-0304-Supplementary-Table-S5.pdf-41-FEV

Genes (43): RAD51 DIP2B OR51A7 ARHGAP15 MFNG ATOSA IFNE ORAI1 THEMIS DPYD RERE USP19 NPFF KIF5A UBE2R2 ATF7 BICD1 FGD4 MORN3 SKAP2 KIF27 ZFHX3 DHX9 TARBP2 ACAT1 SPAG6 PTPN12 PCDH7 ARPP19 PIP4K2C LARP4 OR51A4 LRCH3 MYO5A RMDN3 CCDC71 STRBP CUL5 SAFB2 DTX3 ARHGEF25 SHCBP1L HNRNPK
Column: ab-23-0304-Supplementary-Table-S5.pdf-42-KLHDC8B

Genes (48): RBM47 CABCOCO1 PEX13 SUPT3H MBD6 TRERF1 SF3A1 SYCE3 PUS10 NCOA5 KMT2C POLR3B BRCA1 HACD2 RICTOR PRTG TMEM120B PKIA KIF5A MCOLN3 SLC12A5 WNK1 OTUD4 MRPS10 SMAD2 COPG2 TRANK1 GABRD WDR47 CLCC1 PRKACB TBC1D10A CCDC157 YTHDC1 DCTN2 TSGA13 TANK ZEB2 PSMB7 RHOF BMPR2 CPT1B PLCE1 JAK2 NEK6 UBE2V2 PTPRB JADE2
Column: ab-23-0304-Supplementary-Table-S5.pdf-43-SNORD116

Genes (47): SRPK2 PRTG PSIP1 KLHDC7B ATP1A2 CACNB3 BACH2 ARL6IP6 PUS10 ETV5 SLC71A2 STK36 RIC1 RND1 VPS33B SH3TC2 TTLL4 MYL11 SYCE3 LRIF1 ZNF771 CIB1 CIMAP1B KDM4C DDX23 ITFG1 NGRN SEMA4B FAP VAT1 SACS GDPGP1 NEDD4 CHKB RUSC2 ATP1A4 ATP11B DCTPP1 ZNF48 TBC1D10B EYA1 SEPTIN1 SGCG HYCC1 PRPF40A ZNF292 ELAPOR1
Column: ab-23-0304-Supplementary-Table-S5.pdf-44-RND2

Genes (46): HECTD4 RAB2B UQCC5 ATAD3A ACAA2 CCNL2 ARB2A BLOC1S2 PBRM1 CDC23 NUDT3 IKZF3 RASGRP1 PRICKLE1 CWF19L1 PRPF40B MRPL20 PDE7B TSLIG3B PHYH FAM186B METTL3 VWA1 PKD2L1 TRMT11 PROK1 PSMD7 KCNH3 TMEM278 ANKRD65 NR2F1 CCDC91 HES7 ALOX12B MCRS1 ZDBF2 NT5DC2 TOX4 PLEKHA7 MCOLN3 EPB41L5 CASZ1 MYO5B AURKAIP1 WWP2 VPS13B
Column: ab-23-0304-Supplementary-Table-S5.pdf-45-ALOXE3

Genes (50): IL11RA LNX2 PDE7B MRAP2 MICAL2 GALT SCRT1 MCL1 DIS3L2 SNX3 ULK4 CPSF1 LACTB2 ADAMTSL4 NR1I2 HSD17B12 NFIC PSIP1 DCTN3 SCMH1 SUN1 SIGMAR1 NR2E1 TTBK2 BCL9L KCNRG STAG1 TRIM13 UPK2 FAM120B ADGRL2 SNAPC3 ATP11B ARID3C POLR1D XKR9 FBXL6 SPRYD7 TRA2B ADCK5 CDAN1 PGF USP32 SMAD5 SFSWAP GSK3B RPP25L SLC52A2 CATSPERQ FOXN2
Column: ab-23-0304-Supplementary-Table-S5.pdf-46-MCOLN2

Genes (47): PPP6R3 CNOT1 RUSC2 FNIP1 BAZ2A PAX5 ATP5F1B WNK1 DPH6 PTPN4 PFDN1 SHMT2 PFN4 NEK6 SAFB2 WNT6 DAZAP1 SETD6 SAFB REEP6 TRPM7 R3HDM2 STK40 FAF1 PHF24 PAIP1 CDH8 NXPH4 WNT10A MEX3D GKAP1 MINDY2 TAB2 ADAMTS6 SPPL2A EVA1B MAP3K7 FOXP1 APC2 PTGES3 STAC3 ZCCHC7 FAM228B MNMIP1 COXFA4L2 THRAP3 FAM228A
Column: ab-23-0304-Supplementary-Table-S5.pdf-47-ADAMTSL5

Genes (51): B4GALT2 MRPL13 JAK2 GKAP1 DPH2 FDX2 HSD17B6 WDFY3 MKLN1 DNAH2 IPO13 BRPF3 ARTN GOLPH3 PDCD4 RPS6KL1 PDZD2 MDN1 IL33 DCLK3 KIF27 HSPA4L ANKRD6 CLOCK SLC25A31 BBIP1 MTBP IDH3A ICAM5 WNK1 INTU DCUN1D1 ESCO1 XKR9 YTHDF3 PSMB7 ATP6V0B RAVER1 ICAM4 ZGLP1 KLHL8 IGFBP7 LYRM2 EIF4G2 ICAM1 KHDRBS1 TTC28 DLST ACSBG1 SHOC2 LPP
Column: ab-23-0304-Supplementary-Table-S5.pdf-48-RPS15

Genes (47): ZDHHC8 KDM4C DENND1A LRR1 RASSF1 H2AC20 ST8SIA6 H2AC19 ATOSA LNX2 PRRX1 TTC28 INHBA KIAA0319L RANBP1 ALOX12 SPATA1 DCUN1D1 ZNF148 ATF7IP2 SV2A NR1H3 SLC16A13 HYAL2 ZEB2 ITFG1 IFRD2 RNASEK ACP2 OMA1 CCDC188 ARPP19 ZEB1 CTBS NPRL2 DDB2 CSF1 NAA80 ZMYND10 H2AC21 MADD BCL6B PCBP1 BOLA1 HYAL3 HYAL1 RPS29
Column: ab-23-0304-Supplementary-Table-S5.pdf-49-INSL6

Genes (47): TEX9 DES OSTM1 PPP1R10 NSD3 ATAT1 DENND1A LETM2 GRIN2D SF3A1 TMEM143 SACS NR6A1 PGAP1 HYCC2 ARHGAP26 RIC8B KDELR1 SYNGR4 TBC1D12 MNS1 COX19 FGFR1 MLLT10 POLR3C ITGB8 EML4 LY75 RNF115 CASTOR1 YTHDC1 HELLS ADAP1 TTC28 TENM2 CYP2W1 GPR146 SPEG CD302 TBC1D10A SETD1B VRK2 PLPP1 GPR156 ABCF1 MRPS18B SPAG6
Column: ab-23-0304-Supplementary-Table-S5.pdf-50-NCDN

Genes (49): AGBL5 CCDC80 YBX2 ACADM SEMA3G GNAS EVX2 ALG6 CDK5R2 DFFA HAO1 BAP1 NBR1 ANKRD42 POLR3B TM2D1 EMILIN1 BICC1 SP1 ITGB3BP ARID1A NUDT17 GPS2 IKZF3 WNT10A SLC2A4 PIGV EYA1 DNAH1 PIAS3 ZRANB1 KLHL8 FDX1 BCL2A1 PEX14 TMEM106A EIF5A SLC25A3 TOX3 TMEM214 POLR3C CNOT2 PHF7 GRB7 DR1 RNF115 TMPO TANGO6 NEURL4
Column: ab-23-0304-Supplementary-Table-S5.pdf-51-HPD

Genes (48): SLC9A3 EYA1 KIF22 SCMH1 MTMR11 NRDC PEX13 ABI1 PDSS1 SLC12A8 ST8SIA6 OSBPL11 KIAA2012 MIDN MYBPHL EPC1 IL33 RAB3B PUS10 ACAD11 EXOC3 RERE SRPK2 SAR1B LINS1 STK11 SUCLG2 LHX4 PSRC1 ZMYND11 SORT1 MAP3K5 RORA MAZ QSOX1 JADE2 OTUD7B PICALM EPHB3 ZNF148 LMO4 CBARP ACKR4 CELSR2 HSPA4L ATP5F1D PAGR1 CMIP
Column: ab-23-0304-Supplementary-Table-S5.pdf-52-DLEC1

Genes (48): WWP2 USP45 B3GALT6 DENND1A CLCN6 SDF4 ZNF592 CLCF1 POLD4 SUGP1 FOS NPPA TASOR2 ZCCHC3 DYM UBE2J2 USP18 ENSA PPM1A SEC23B RALGAPA1 C1QTNF12 NCAN PEAK1 ALPK3 ICA1L MTHFR ADAMTSL4 FAM117B KDM4C SOX6 SNRPN HAPLN4 SMIM26 DNAAF9 TSTD3P GPR85 SSH3 UNC13B ACAP3 RORA ZNF326 USP46 ODF2L MCL1 TM6SF2 SCNN1D DTD1
Column: ab-23-0304-Supplementary-Table-S5.pdf-53-PRRT2

Genes (48): AKAP8L ZNF831 MISP SKA3 TANK PTBP1 TAF13 WIZ PPM1N SHOC2 TSC2 NR6A1 CENPC RASAL3 CFAP276 FOSB ZNF467 TMCC1 LNX2 NHERF2 OSBPL9 RTN2 CFAP54 CHD8 RAB2B CHKB NTHL1 SRPK2 CACNB4 UBAP2 KMT2E SP3 MAPK8IP2 FAF1 GLRA3 FNIP1 PAPOLG MRPL57 BBIP1 SCUBE3 TMEM167B ZDHHC20 MYOZ2 NFIA ARSA SOBP ARL5A SH3BGR
Column: ab-23-0304-Supplementary-Table-S5.pdf-54-FGF7

Genes (50): KCNA3 SHROOM1 LRRC45 SORT1 RAD9A SF3B4 MPRIP TBC1D10C UQCRQ SLC35E2B TMEM44 CLCF1 MTMR11 POLD4 CENPX AAAS SUPT3H SLC35G2 CD276 GDF9 OTUD7B BRD4 NBEA ASPSCR1 SPOPL LSG1 MIB2 SBF2 SOWAHA CNOT6 NPTN MYBPHL PSRC1 ADGRL2 HECTD4 SV2A PPP1CA CDK11B SLC52A3 SP7 NOTCH3 PICALM RAC3 DCXR MYG1 PRDM13 TUT7 NCK1 EPHX3 ISCA1
Column: ab-23-0304-Supplementary-Table-S5.pdf-55-CERS6

Genes (46): POLR3F KIF27 ZDHHC8 SRRM2 RPS29 MGAT2 RPL36AL DGCR8 MARCHF2 CBARP GFRA3 FLYWCH1 CCDC188 DZANK1 RBBP9 SIX4 SPATS2 TRMT2A PRAM1 LRR1 MRPL43 RANBP1 CALN1 NCLN FLYWCH2 CDH16 PHF20L1 RNF111 SRPK2 SMG7 CDC25C SBNO2 POLE2 SLF2 PDP2 SEMA4G MNAT1 BAZ2B STXBP3 CUL5 DNAAF2 CELF5 STK11 SMAD7 HNRNPM RIC1
Column: ab-23-0304-Supplementary-Table-S5.pdf-56-PFDN5

Genes (47): KNL1 ZMYND11 DALRD3 SV2A GRIK2 BOLA1 DYM EPB41L5 ZNF292 ART1 EPC2 PRPF38B SHC1 SPATA18 ROS1 QRICH1 IMPDH2 CD200R1L H2AC21 CKS1B FLAD1 REXO5 HENMT1 MTMR11 H2AC20 FGF12 MEAF6 MLLT10 OR4P4 OMA1 FAF1 ROCK2 PCCB AHI1 SPPL2A ZC3H12A BRPF3 CXXC5 NDUFAF3 SF3B4 STAG1 PPM1L ITGA1 TRPM7 NAA35 DIP2C ZBTB7B
Column: ab-23-0304-Supplementary-Table-S5.pdf-57-GLDC

Genes (45): FES PCDH7 IRF9 KIAA2012 ATP2A2 POLR3B NR1I2 FURIN TANGO2 PSME2 RNF31 SOX15 UBXN1 FIGN LRRN4CL WDFY3 GANAB MPDU1 CD68 NIPBL IPO4 FITM1 TCP11L2 PSME1 GNG3 ZNF292 GSK3B BSCL2 ARVCF MYBL1 UQCC3 DCAF11 EIF4A1 SAT2 SHBG IFT81 MKLN1 SENP3 DTD1 CSKMT VCPIP1 EMC9 REC8 INTS5 FXR2
Column: ab-23-0304-Supplementary-Table-S5.pdf-58-ATG5

Genes (49): WDR26 BRD8 ARHGAP39 TP53I3 USP15 HOXB8 MIA CNOT2 LAMA5 FAM228B ACAD11 PSPC1 HOXB7 NME5 HOXB9 PFDN1 ITPKC NBEAL1 ZEB1 HMG20A SKAP2 ADRM1 MTF2 NEK6 CARF SNRPA SUPT3H FRA10AC1 DNAAF9 MED13 SAE1 PDE6C LARP4 HOXB5 GMCL1 PFN4 ZMYM5 HOXB6 LRRC24 SF3B6 RAB4B RASGRP1 NUDT3 ZC3H4 LRRC14 RAPH1 EGLN2 SAMHD1 AHDC1
Column: ab-23-0304-Supplementary-Table-S5.pdf-59-EML4

Genes (41): STK36 KLHL40 ZNF142 PSMB1 ACTR1A PAX2 CHRNB1 SUFU RBBP9 SLC35G6 HADHB DZANK1 AGTPBP1 ZBTB47 PPP1R21 HOXD4 HOXD3 OMA1 CTNNA1 TMEM102 PDE7B PRDM1 SPEM2 BCS1L TTC28 RRP15 HHATL PIK3CA LSM14A SLC4A9 RNF25 NKTR LRRTM2 GARRE1 SEC23B HOXD1 SPEM1 POLR3F SP1 PITX2 HADHA
Column: ab-23-0304-Supplementary-Table-S5.pdf-60-ZBTB4

Genes (47): SARS1 DNAJB4 TMED6 ZNF792 FOXN2 RERE VRK2 ZNHIT6 RELN FAM228B PSRC1 FXR2 NPRL2 SOCS5 CWC27 TERF2 COG8 PKD1L2 GCSH ARMH3 ADAMTS6 CNOT6 ZMYND10 CACNA2D2 TRIM38 DR1 HYAL2 ZCCHC7 GIGYF2 UCHL5 PLSCR4 CYB561D2 CD53 NIP7 SMURF2 RASSF1 CELSR2 TMEM117 VPS25 RAMP2 WNK4 RO60 EZH1 KCNJ13 FAM228A PTCH1 SLC17A2
Column: ab-23-0304-Supplementary-Table-S5.pdf-61-STAG1

Paper: PMC10915192 (part 1 of 4)
